Paper: PMC10762091
Source: Rummagene, which extracts columns of genes from supplementary tables. Genes are given as human symbols even where the study used another organism, and not in the table's order.

Column: 41598_2023_Article_50497.nxml--Candidate_genes
Caption: of the top significant CNVRs associated with each studied trait is shown in Table **3**  Overview of the top significant CNVRs associated with all studied traits in American mink–ITGA3, LOC122907723LOC122890709, LOC122889431ARID1BMETTL21C, BIVM, CCDC168DLGAP2BCKDHBTBC1D9KCND2PIWIL4SYCP2LTTLL11NDUFA10LOC122890225HSD17B8, SLC39A7, RXRB, COL11A2TOXNOX3ASB14, DNAH12, APPL1
Genes (11): DLGAP2 TBC1D9 NDUFA10 BCKDHB KCND2 PIWIL4 TOX TTLL11 ARID1B SYCP2L NOX3

Column: 41598_2023_50497_MOESM2_ESM.xlsx-Sheet1-Unnamed_8
Caption: for all significant CNVRs with their overlapped candidate genes is provided in Supplementary Table **S2**  Supplementary Table S2
Genes (218): SELENOS DOK6 EPHA6 UNC5D SSBP2 MRPL45 CHSY1 MEPE ITGA3 WNT3 BIVM USHBP1 ATG7 GRM1 GRIA4 POU6F2 WNT9B SYT13 ADI1 DNAH8 DLGAP2 BABAM1 ARID1B TTN MRPL55 POLR3B NFAT5 MAX HAUS8 SACK1F EIPR1 TRAPPC12 FAM13C RNASE9 SMAD3 CGNL1 LRTM3 CFDP1 UBA52 APOL6 ZNF536 SPACA1 ZNF655 USE1 DROSHA GDF15 TBC1D9 REX1BD MGST2 RNASE10 NDUFA10 RNF150 OBSCN MYO10 TRIB2 ZNF618 ARMH3 TMTC3 TES STX11 MYO9B RALA SLC39A7 TMEM171 PODXL COL11A2 VTI1A RFC3 APPL1 TFCP2L1 C3AR1 SIDT1 LDLRAD4 CCDC138 CD226 CYTH1 NR5A2 CDC5L TMEM50B PRRG4 ARHGAP18 CRLF1 NR2F6 NINL BCKDHB GPC5 OCLN RDH10 NRG1 TMEM123 SRGAP1 MAML3 SPATA1 MKLN1 MCPH1 METTL21C CTBS ASTN1 IBA57 WNT3A SYCP2L VSNL1 RPSA ZFHX3 OCEL1 PID1 HRH1 MS4A7 ABHD8 APOL5 SH2D4A RAD51B RTTN TTC13 IFNGR2 BAZ2B RBFOX2 SOCS6 CSGALNACT1 NRG3 KCNMA1 TMEM196 DOCK7 PLCL2 MAST4 ELL GUK1 YAE1 PRAG1 ASB14 RANBP2 HSD17B8 TULP4 SSBP4 NPEPPS UBE3A USP36 TMEM181 INHBA ANKLE1 PIP4P1 KXD1 DBX1 SCUBE3 ALDH1A1 FHOD3 CUL4A NOX3 SPMIP7 MAGI2 MS4A1 SERGEF SKAP1 NETO2 FKBP8 RHBDD1 SNRPA1 KCND2 DDA1 KIF3C CDC14A LRRC25 MS4A5 EPB41L4A LAMP1 POLR2M DNAH12 COLGALT2 RXRB GTF2H2C NAV2 MSI2 PLAGL1 MRPL34 GJC2 SLC25A38 MS4A6E DNM3 MAP2K6 KLF15 LIMS1 MS4A14 PHYHIPL CENPE APEX1 PIWIL4 DISC1 CPAMD8 SF3B5 CASR F13A1 ARF1 UFSP2 USP34 HTATIP2 CCZ1 NAA35 TOX COL13A1 COL6A5 FAM124A CNR1 TTLL11 DOC2B ISYNA1 BBS9 CEP290 SLC16A9 CXCL12 LMNTD1 EXOC4 FOXJ2 ASIC2 CCR8 METTL4 USP37 GABRB1 GRTP1
